Gene lists read by software from the paper's tables and supplementary files (Rummagene). Names were converted to human gene symbols, whatever the organism studied; row order is not kept.

Genes (6): C5, C2, C4A, C7, C3, C6
Column: ebsj01027.nxml--Unnamed_0
Caption: All cases had satisfactory expansion of spinal canal (**Table 5**)  The expansive effect of cervical spinal canal after surgery (x±s)LevelC2C3C4C5C6C7MeanWithin subject P-value†

Paper: PMC3427960
